Gene lists read by software from the paper's tables and supplementary files (Rummagene). Names were converted to human gene symbols, whatever the organism studied; row order is not kept.

Genes (25): GZMB UBR4 CEP70 HLA-DRA CPA1 PF4 UBQLN4 PSRC1 CCL3 CD53 SGTA CXCR4 B2M MBL2 BAG6 CXCL1 PRF1 MSN MMP13 CD44 HCLS1 LAPTM5 RAP1B ARHGDIB ALOX5AP
Column: fonc-03-00327.nxml--Molecule
Caption: demonstrated that serglycin is capable to interact with biological important molecules (summarized in Table **1**)  Overview of serglycin binding partnersCELL-SURFACE RECEPTORS, CHEMOKINES, CYTOKINES, AND COMPLEMENT COMPONENTSCD44CD53HLA-DRACXCR4CXCL1CXCL4CCL3BMP-like proteinC1qMBLMATRIX MOLECULES/COMPOUNDSCollagen IFibronectinB2MHydroxyapatitePROTEOLYTIC ENZYME, PORE FORMING PROTEINSLysozymeGZMBPRF1ChymasesTryptasesCPAElastasetPAMMP13proMMP9NEUROTRANSMITTERSSerotoninHistamineDopamineINTRACELLULAR PROTEINSCEP70BAG6PSRC1UBR4UBQLN4SGTAARHGDIBLAPTM5ALOX5APMSNHCLS1RAP1B

Paper: PMC3888995
